Source: Rummagene, which extracts columns of genes from supplementary tables. Genes are given as human symbols even where the study used another organism, and not in the table's order.

Genes (15): BCDIN3D CDK5RAP1 CDKAL1 EMG1 FTSJ1 GTPBP3 MEPCE MTO1 NAT10 PCIF1 TRIT1 TRMT11 TRMT9B TRMU TYW2
Column: mmc2.docx-0-Writer
Caption: Multimedia component 2

Paper: PMC10311044
